Paper: PMC10669512
Gene lists read by software from the paper's tables and supplementary files (Rummagene). Names were converted to human gene symbols, whatever the organism studied; row order is not kept.

Column: behavsci-13-00946.nxml--Unnamed_0
Caption: **Table 3**  Comparative study of the sample regarding genderSTRFemaleEEDPPRCPPERCUPADPSPNHS
Genes (6): NHS, PER1, CP, WDTC1, TFF2, STATH
